Paper: PMC12269551
Gene lists read by software from the paper's tables and supplementary files (Rummagene). Names were converted to human gene symbols, whatever the organism studied; row order is not kept.

Column: MH-012-D5MH00610D-s001.pdf-0-Atom_type; MH-012-D5MH00610D-s001.pdf-0-Atom_type_2
Genes (10): C12orf57, C5, SUPT20H, C6, C7, C2, C4A, C9, C3, CNDP2

Column: MH-012-D5MH00610D-s001.pdf-1-Atom_type
Genes (4): F5, F2, ATP5PF, F3

Column: MH-012-D5MH00610D-s001.pdf-2-Atom_type; MH-012-D5MH00610D-s001.pdf-3-Atom_type
Genes (12): C5, RLN2, C9, CNDP2, C7, C4A, SUPT20H, C12orf57, C3, C6, C2, PLAC8
